Paper: PMC7640952
Gene lists read by software from the paper's tables and supplementary files (Rummagene). Names were converted to human gene symbols, whatever the organism studied; row order is not kept.

Column: pr0c00320_si_002.xlsx-Table_S2-Unnamed_3
Genes (25): AHNAK, ALDH3A1, AZU1, BASP1, BID, CASP3, CLEC3B, CPNE1, DAG1, DEFA1, DMBT1, ELANE, EPS8L2, GSDMD, IFIT2, IFIT3, ITGAM, KRT13, MDH1, MMP8, MPO, RBP4, RETN, RNASE3, S100A12

Column: pr0c00320_si_002.xlsx-Table_S3-Unnamed_8
Genes (2003): A1BG, A2M, A2ML1, AAMDC, AAMP, AARS1, AASDHPPT, ABAT, ABCD3, ABCE1, ABCF1, ABHD11, ABHD14B, ABI1, ABRACL, ACADM, ACADS, ACADSB, ACADVL, ACAP2, ACAT2, ACLY, ACO1, ACO2, ACOX3, ACP1, ACP3, ACSL1, ACSS2, ACTA1, ACTB, ACTBL2, ACTN1, ACTN4, ACTR1A, ACTR1B, ACTR2, ACTR3, ACY1, ACYP2, ADAM10, ADH1B, ADH1C, ADH5, ADH7, ADI1, ADIPOQ, ADK, ADPRS, ADRM1, ADSL, ADSS2, AFM, AGA, AGL, AGR2, AGR3, AGT, AHCY, AHCYL2, AHNAK, AHSA1, AIFM1, AIMP1, AIMP2, AIP, AK1, AK2, AKR1A1, AKR1B1, AKR1C1, AKR1C2, AKR7A2, AKT2, ALAD, ALB, ALCAM, ALDH16A1, ALDH1A1, ALDH1A3, ALDH1L1, ALDH2, ALDH3A1, ALDH3A2, ALDH7A1, ALDH9A1, ALDOA, ALDOC, ALOX12B, ALOX5, ALOX5AP, ALPL, ALYREF, AMBP, ANG, ANKFY1, ANP32A, ANP32B, ANP32E, ANPEP, ANXA1, ANXA11, ANXA2, ANXA3, ANXA4, ANXA5, ANXA6, ANXA7, ANXA8L1, ANXA9, AP1B1, AP1G1, AP1G2, AP1M1, AP1M2, AP1S1, AP2A1, AP2A2, AP2B1, AP2M1, AP3B1, AP3D1, AP5B1, APCS, APEH, APEX1, API5, APMAP, APOA1, APOA2, APOA4, APOB, APOBEC3C, APOBR, APOC1, APOC2, APOC3, APOD, APOE, APOF, APOH, APOL1, APOL2, APOM, APPL1, APRT, AQP5, ARAP1, ARCN1, ARF3, ARF4, ARF5, ARF6, ARFGEF1, ARG1, ARHGAP1, ARHGDIA, ARHGDIB, ARHGEF1, ARHGEF7, ARL1, ARL3, ARL6IP1, ARL6IP5, ARMC6, ARMH3, ARPC1A, ARPC1B, ARPC2, ARPC3, ARPC4, ARPC5, ARPC5L, ARRB1, ASAH1, ASL, ASMTL, ASPH, ASPRV1, ASPSCR1, ASS1, ATG3, ATG7, ATIC, ATL3, ATOX1, ATP1A1, ATP1B1, ATP1B3, ATP2A1, ATP2A2, ATP5F1A, ATP5F1B, ATP5F1C, ATP5F1D, ATP5IF1, ATP5ME, ATP5MF, ATP5MG, ATP5PB, ATP5PD, ATP5PF, ATP5PO, ATP6V0D1, ATP6V1A, ATP6V1B2, ATP6V1C1, ATP6V1D, ATP6V1E1, ATP6V1F, ATP6V1G1, ATP6V1H, ATRN, AZGP1, AZU1, B2M, B3GALT5, B4GALT1, B4GALT5, BAG1, BAG3, BAG5, BAG6, BAIAP2, BANF1, BASP1, BAX, BBOX1, BCAP31, BCAR1, BCAS1, BCHE, BCL2L13, BDH2, BID, BIN1, BIN2, BKGD, BLMH, BLVRA, BLVRB, BPGM, BPI, BPIFA1, BPNT1, BROX, BST1, BTD, BZW1, C12orf57, C16orf89, C1QA, C1QB, C1QBP, C1QC, C1R, C1RL, C1S, C1orf116, C2, C3, C4BPA, C5, C6, C7, C8A, C8B, C8G, C9, CA1, CA13, CA2, CA6, CAB39, CAB39L, CACYBP, CAD, CALML3, CALML5, CALR, CALU, CAMK1D, CAMK2D, CAMP, CAND1, CANT1, CANX, CAP1, CAPG, CAPN1, CAPN13, CAPN2, CAPN5, CAPNS1, CAPNS2, CAPZA1, CAPZA2, CAPZB, CARHSP1, CASP1, CASP14, CASP3, CASP4, CASP6, CASP7, CAST, CAT, CBFB, CBR3, CC2D1A, CCDC12, CCDC6, CCDC88B, CCL28, CCT2, CCT3, CCT4, CCT5, CCT6A, CCT7, CCT8, CD14, CD177, CD2AP, CD38, CD44, CD55, CD59, CD5L, CD63, CD74, CD81, CD82, CD9, CD99, CDA, CDC37, CDC42, CDC42BPB, CDH1, CDK5, CDK5RAP3, CDK6, CEACAM1, CEACAM5, CEACAM7, CEACAM8, CERT1, CES1, CETP, CFB, CFD, CFH, CFHR1, CFHR2, CFI, CFL1, CFP, CGN, CHCHD2, CHCHD3, CHI3L1, CHI3L2, CHID1, CHIT1, CHKB, CHMP1A, CHMP1B, CHMP4B, CHMP5, CHP1, CIAO1, CIB1, CIRBP, CKAP4, CKB, CLDN1, CLDN4, CLEC3B, CLIC1, CLIC3, CLIC4, CLIC6, CLINT1, CLTA, CLTB, CLTC, CLU, CMAS, CMPK1, CMPK2, CNBP, CNDP2, CNFN, CNN2, CNN3, CNP, CNPY2, COASY, COG1, COMMD3, COMMD4, COMT, COPA, COPB1, COPB2, COPE, COPG1, COPG2, COPS2, COPS3, COPS4, COPS5, COPS7A, COPS8, COPZ1, CORO1A, CORO1B, CORO1C, CORO7, COTL1, COX17, COX4I1, COX5A, COX5B, COX6A1, COX6B1, COX6C, COX7A2, COXFA4L3, CP, CPA4, CPN1, CPN2, CPNE1, CPNE3, CPPED1, CPSF6, CPT2, CRABP2, CREG1, CRIP1, CRIP2, CRISP3, CRK, CRKL, CRLF3, CRNN, CRYAB, CRYL1, CRYM, CRYZ, CS, CSDE1, CSE1L, CSK, CSN2, CSNK1A1L, CSNK2A1, CSRP1, CST1, CST2, CST3, CST4, CST5, CSTA, CSTB, CTNNA1, CTNNA2, CTNNB1, CTNND1, CTPS1, CTSA, CTSB, CTSC, CTSD, CTSG, CTSH, CTSS, CTSZ, CTTN, CUL3, CUL4B, CUTA, CXCL17, CYB5B, CYB5R2, CYB5R3, CYBA, CYBB, CYC1, CYCS, CYFIP1, CYRIB, DAD1, DAG1, DAPP1, DARS1, DAZAP1, DBI, DBNL, DCD, DCTN1, DCTN2, DCTPP1, DCUN1D1, DCXR, DDAH2, DDB1, DDI2, DDOST, DDT, DDX1, DDX17, DDX19A, DDX19B, DDX39B, DDX3X, DDX5, DDX60L, DECR1, DEFA3, DEFA4, DENR, DERA, DFFA, DGKA, DHX15, DHX9, DIAPH1, DKK4, DLD, DLG1, DLST, DMBT1, DMKN, DNAJA1, DNAJA2, DNAJB1, DNAJC13, DNAJC3, DNAJC5, DNAJC7, DNAJC8, DNAJC9, DNASE2, DNM1L, DNM2, DNPEP, DOP1B, DPM1, DPP3, DPP4, DPP7, DPY30, DPYD, DPYSL2, DRG1, DRG2, DSC1, DSC2, DSG1, DSG2, DSP, DSTN, DTX3L, DUOX2, DUSP23, DUT, DYNC1H1, DYNC1I2, DYNC1LI1, DYNC1LI2, DYNLL1, DYNLRB1, DYNLT1, DYSF, EBP, ECH1, ECHDC1, ECHS1, ECI1, ECM1, ECPAS, EDARADD, EDN3, EEA1, EEF1A1, EEF1B2, EEF1D, EEF1E1, EEF1G, EEF2, EFEMP1, EFHD2, EFTUD2, EGFR, EHD1, EHD3, EHD4, EIF1, EIF2AK2, EIF2S1, EIF2S2, EIF2S3, EIF3A, EIF3B, EIF3CL, EIF3D, EIF3E, EIF3F, EIF3G, EIF3H, EIF3I, EIF3J, EIF3K, EIF3L, EIF3M, EIF4A1, EIF4A2, EIF4A3, EIF4B, EIF4E, EIF4G1, EIF4G2, EIF4H, EIF5, EIF5A, EIF5B, EIF6, ELANE, EMC2, EML2, EML4, ENO1, ENO2, ENOPH1, ENPP4, ENSA, ENY2, EPB41L1, EPCAM, EPHX1, EPHX2, EPRS1, EPS15, EPS15L1, EPS8, EPS8L1, EPS8L2, EPX, ERAP1, ERLIN1, ERMP1, ERP29, ERP44, ESD, ESYT1, ETF1, ETFA, ETHE1, EVL, EVPL, EXOC1, EXOC4, EZR, F11R, F12, F2, F3, F5, FABP5, FAH, FAM114A1, FAM3D, FARSA, FASN, FBL, FBLN1, FBP1, FBP2, FBXL8, FBXO2, FBXO6, FCGBP, FCGR3A, FCGR3B, FCN1, FCN2, FCN3, FCSK, FDPS, FER1L6, FERMT3, FGA, FGB, FGG, FH, FIS1, FKBP1A, FKBP2, FKBP3, FKBP4, FLAD1, FLG, FLG2, FLII, FLNA, FLNB, FLOT1, FLOT2, FMOD, FN1, FNTA, FOLR3, FSCN1, FTH1, FUBP1, FUCA1, FUS, FUT6, FXYD3, G6PD, GAK, GALE, GALK1, GALM, GALNT3, GALNT6, GALNT7, GALT, GANAB, GAPDH, GAPVD1, GART, GBA1, GBE1, GBP1, GBP2, GBP5, GBP6, GCA, GCHFR, GCNT3, GDI1, GDI2, GET3, GFPT1, GFUS, GGCT, GGH, GIPC1, GIT2, GLG1, GLIPR2, GLO1, GLOD4, GLRX, GLTP, GLUD1, GLUL, GM2A, GMDS, GMFB, GMPPA, GMPPB, GMPR2, GNA11, GNA13, GNAI1, GNAI2, GNAI3, GNAQ, GNAS, GNB1, GNB2, GNE, GNG12, GNG2, GNG5, GNL1, GNPDA1, GNPNAT1, GOLM1, GOLPH3, GORASP2, GOT1, GOT2, GPD1L, GPD2, GPHN, GPI, GPS1, GPSM3, GPX1, GPX3, GRB2, GRHPR, GRN, GSDMB, GSDMD, GSN, GSPT1, GSR, GSS, GSTA1, GSTK1, GSTM1, GSTM2, GSTM4, GSTO1, GSTP1, GSTT1, GSTZ1, GUK1, GYG1, GYS1, H1-0, H1-10, H1-2, H1-3, H1-5, H2AC20, H2AC21, H2AC25, H2AZ2, H2BC18, H2BC21, HABP2, HACL2, HADH, HADHA, HADHB, HAGH, HAL, HARS1, HBB, HBD, HBG1, HCLS1, HDGF, HDHD2, HDLBP, HEBP1, HEBP2, HEXA, HEXB, HINT1, HINT2, HIP1R, HK1, HK3, HLA-A, HLA-B, HLA-C, HLA-DPA1, HLA-DQA2, HLA-DQB1, HLA-DRA, HLA-DRB1, HLA-DRB5, HMGB1, HMGB2, HMGCS1, HMGN1, HMGN2, HMGN3, HNRNPA1, HNRNPA2B1, HNRNPA3, HNRNPAB, HNRNPC, HNRNPD, HNRNPF, HNRNPH1, HNRNPH3, HNRNPK, HNRNPL, HNRNPM, HNRNPR, HNRNPU, HNRNPUL2, HOOK3, HOPX, HP, HP1BP3, HPR, HPRT1, HPX, HRG, HRNR, HSBP1, HSD17B10, HSD17B12, HSD17B4, HSDL2, HSP90AA1, HSP90AB1, HSP90B1, HSPA4, HSPA4L, HSPA5, HSPA6, HSPA8, HSPA9, HSPB1, HSPD1, HSPE1, HSPG2, HSPH1, HTRA1, HUWE1, HYOU1, IARS1, ICAM1, ICAM3, IDE, IDH1, IDH2, IDH3A, IDO1, IFI16, IFI30, IFI35, IFI44, IFIH1, IFIT1, IFIT3, IFIT5, IFITM2, IGBP1, IGFALS, IGFBP5, IL18, IL1RN, ILF2, ILF3, IMMT, IMPA1, IMPDH2, INPP1, IPO4, IPO5, IPO7, IPO9, IQGAP1, IRGQ, ISG15, ISG20, ISOC1, IST1, ISYNA1, ITGAM, ITGB1, ITGB2, ITIH1, ITIH2, ITIH3, ITIH4, ITPA, IVL, JMJD7, JUP, KARS1, KCTD12, KDELR1, KIF13B, KIF21A, KIF5B, KLC1, KLK10, KLK14, KLKB1, KNG1, KPLCE, KPNA1, KPNA4, KPNA6, KPNB1, KPRP, KRT1, KRT10, KRT12, KRT13, KRT14, KRT15, KRT16, KRT17, KRT18, KRT19, KRT2, KRT23, KRT24, KRT25, KRT3, KRT31, KRT4, KRT5, KRT6A, KRT6B, KRT7, KRT73, KRT74, KRT76, KRT77, KRT78, KRT8, KRT80, KRT85, KRT9, KRTDAP, KTN1, KYNU, LACRT, LALBA, LAMP1, LAMP2, LAMTOR3, LANCL1, LANCL2, LAP3, LARS1, LASP1, LBP, LCAT, LCE1B, LCE1F, LCN1, LCN2, LCP1, LCP2, LDHA, LDHB, LGALS1, LGALS3, LGALS3BP, LGALS8, LGALS9, LGALSL, LGMN, LHPP, LIMA1, LIN7C, LMNA, LMNB1, LMNB2, LMO7, LOC102724971, LPA, LPO, LRBA, LRG1, LRRC47, LRRC59, LRRFIP1, LSM1, LSM2, LSP1, LTA4H, LTF, LUM, LXN, LY6D, LYN, LYPD2, LYPD3, LYPLA1, LYPLA2, LYPLAL1, LYZ, LZIC, LZTFL1, MACROH2A1, MACROH2A2, MAGOH, MAL2, MAN1A1, MAN2B1, MANF, MAOA, MAP2K1, MAP2K2, MAP2K3, MAP2K4, MAP4, MAPK1, MAPK14, MAPK3, MAPK9, MAPRE1, MAPRE2, MARCKS, MARCKSL1, MAT2A, MATR3, MB, MCM3, MCTS1, MCU, MDH1, MDH2, ME1, METAP1, MGLL, MGST1, MGST2, MGST3, MICALL1, MINPP1, MMP8, MMP9, MMS19, MNDA, MOCS2, MOCS3, MOGS, MPI, MPO, MPST, MSLN, MSN, MT-CO3, MT1X, MTAP, MTDH, MTHFD1, MUC1, MUC16, MUC4, MUC5AC, MUC5B, MUC7, MVP, MX1, MYCBP, MYG1, MYH11, MYH14, MYH9, MYL6, MYO18A, MYO1C, MYO1D, MYO1F, MYO1G, MYO5B, MYO6, MYOF, MZB1, NACA, NAE1, NAGK, NAGLU, NAMPT, NANS, NAP1L1, NAP1L4, NAPA, NARS1, NBEAL2, NCCRP1, NCF2, NCF4, NCKAP1, NCSTN, NDRG1, NDRG2, NDUFA10, NDUFA13, NDUFA8, NDUFA9, NDUFS1, NDUFS3, NDUFS5, NDUFS8, NDUFV1, NEDD8, NHERF1, NHERF2, NHLRC2, NIBAN1, NIBAN2, NIF3L1, NIPSNAP3A, NIT1, NIT2, NME1, NOL3, NONO, NOS2, NOX1, NPC2, NPEPL1, NPEPPS, NPLOC4, NPM1, NQO1, NQO2, NRBP1, NSF, NSFL1C, NT5C, NT5C2, NT5DC1, NUB1, NUCB1, NUCB2, NUCLEOLIN, NUDC, NUDT2, NUDT21, NUDT5, NUMA1, NUTF2, NXN, OAS1, OAS2, OAS3, OCIAD1, OCIAD2, OGDH, OGFR, OLA1, OLFM4, OPTN, ORM1, ORM2, OS9, OSBP, OSTC, OSTF1, OTUB1, OXCT1, OXSR1, P4HB, PA2G4, PABPC1, PABPN1, PACSIN2, PADI4, PAFAH1B1, PAFAH1B2, PAFAH1B3, PAICS, PAIP1, PAK2, PARK7, PARP4, PARP9, PCBD1, PCBP1, PCBP2, PCMT1, PCP4L1, PCYOX1, PCYT2, PDAP1, PDCD10, PDCD4, PDCD5, PDCD6, PDCD6IP, PDIA3, PDIA4, PDIA6, PDLIM1, PDLIM5, PDS5B, PDXK, PEA15, PEBP1, PEBP4, PEF1, PEPD, PERP, PFDN1, PFDN5, PFDN6, PFKL, PFKM, PFKP, PFN1, PFN2, PGD, PGK1, PGLS, PGLYRP1, PGLYRP2, PGM1, PGM2, PGRMC2, PHB1, PHB2, PHGDH, PHPT1, PHYHD1, PI3, PICALM, PIGR, PIGS, PIGU, PIP, PIP4K2C, PIR, PITPNA, PITPNB, PKM, PKP1, PLA2G2A, PLAA, PLBD1, PLCB3, PLCD1, PLCG2, PLD1, PLEC, PLEKHO2, PLG, PLIN3, PLOD1, PLP2, PLS1, PLS3, PLTP, PLXNB2, PMM2, PMVK, PNP, PNPO, POF1B, POLR2E, POLR2H, PON1, POSTN, POTEJ, PPA1, PPA2, PPCS, PPIA, PPIB, PPIC, PPIH, PPIL3, PPL, PPM1A, PPP1CA, PPP1CB, PPP1R12A, PPP1R7, PPP2CA, PPP2CB, PPP2R1A, PPP2R1B, PPP2R2A, PPP2R5E, PPP3CA, PPP3R1, PPP6C, PRCP, PRDX1, PRDX2, PRDX3, PRDX4, PRDX5, PRDX6, PREP, PRG2, PRKACA, PRKAG1, PRKAR1A, PRKAR2A, PRKCSH, PRKDC, PROM1, PROS1, PRPF19, PRPF40A, PRPF8, PRPS1, PRPS2, PRPSAP1, PRPSAP2, PRR4, PRRC1, PRSS8, PRTN3, PRXL2A, PRXL2B, PSAP, PSAPL1, PSAT1, PSMA1, PSMA2, PSMA3, PSMA4, PSMA5, PSMA6, PSMA7, PSMB1, PSMB10, PSMB2, PSMB3, PSMB4, PSMB6, PSMB7, PSMB8, PSMB9, PSMC1, PSMC2, PSMC3, PSMC4, PSMC5, PSMC6, PSMD1, PSMD10, PSMD11, PSMD12, PSMD13, PSMD14, PSMD2, PSMD3, PSMD5, PSMD6, PSMD7, PSMD8, PSMD9, PSME1, PSME2, PSME3, PSMF1, PTBP1, PTER, PTGES, PTGES3, PTGFRN, PTGR1, PTGR2, PTK2, PTMA, PTMS, PTPN11, PTPN6, PTRHD1, PTX3, PYCARD, PYGB, PYGL, QDPR, QNG1, QSOX1, RAB10, RAB11B, RAB11FIP1, RAB14, RAB18, RAB1A, RAB1B, RAB21, RAB25, RAB27A, RAB27B, RAB2A, RAB35, RAB37, RAB3D, RAB3GAP2, RAB43, RAB5A, RAB5B, RAB5C, RAB6A, RAB7A, RAB8A, RAB8B, RABEP2, RABGGTA, RAC1, RAC2, RAD23A, RAD23B, RALA, RALB, RAN, RANBP1, RAP1A, RAP1B, RAP1GDS1, RAP2B, RARRES1, RARS1, RBBP4, RBBP7, RBBP9, RBM3, RBMX, RBP4, RCC2, RCN1, RDX, REEP6, RELA, RELCH, RETN, REXO2, RHCG, RHOA, RHOB, RHOC, RHOG, RIC8A, RIGI, RILP, RIPK1, RNASE2, RNASE3, RNASE4, RNASEL, RNASET2, RNF213, RNH1, RNPEP, RO60, RP2, RPA2, RPE, RPL10, RPL10A, RPL11, RPL12, RPL13, RPL13A, RPL14, RPL15, RPL17, RPL18, RPL18A, RPL19, RPL21, RPL22, RPL23, RPL23A, RPL24, RPL26, RPL26L1, RPL27, RPL27A, RPL28, RPL3, RPL30, RPL31, RPL32, RPL35, RPL35A, RPL37A, RPL38, RPL4, RPL5, RPL6, RPL7, RPL7A, RPL8, RPL9, RPLP0, RPLP1, RPLP2, RPN1, RPN2, RPS10, RPS11, RPS12, RPS13, RPS14, RPS15, RPS15A, RPS16, RPS18, RPS19, RPS2, RPS20, RPS21, RPS23, RPS24, RPS25, RPS27, RPS28, RPS3, RPS3A, RPS4X, RPS5, RPS6, RPS6KA3, RPS7, RPS8, RPS9, RPSA, RSU1, RTCA, RTN4, RUVBL1, RUVBL2, S100A10, S100A11, S100A12, S100A13, S100A14, S100A16, S100A2, S100A4, S100A6, S100A7, S100A7A, S100A8, S100A9, S100P, SAA1, SAA2, SAA4, SAE1, SAMHD1, SAR1A, SBSN, SCAMP2, SCARB2, SCEL, SCGB1D1, SCGB2A1, SCIN, SCOC, SCP2, SCRN1, SCRN2, SCRN3, SDCBP, SDCBP2, SDF4, SDHA, SDHB, SDR39U1, SDR9C7, SEC13, SEC23B, SEC24A, SEC24C, SEC31A, SELENBP1, SEMA3G, SEPTIN1, SEPTIN6, SEPTIN7, SEPTIN8, SEPTIN9, SERBP1, SERPINA1, SERPINA10, SERPINA3, SERPINA4, SERPINA6, SERPINA7, SERPINB1, SERPINB10, SERPINB12, SERPINB13, SERPINB2, SERPINB3, SERPINB4, SERPINB5, SERPINB6, SERPINB8, SERPINB9, SERPINC1, SERPIND1, SERPINF1, SERPINF2, SERPING1, SET, SF3A2, SF3A3, SF3B1, SF3B3, SFN, SFPQ, SFRP1, SGTA, SH2D4A, SH3BGRL, SH3BGRL2, SH3BGRL3, SH3GL1, SH3GLB1, SH3GLB2, SH3KBP1, SHBG, SHMT1, SIAE, SIL1, SKIC2, SKIC3, SKIC8, SKP1, SLC25A1, SLC25A12, SLC25A3, SLC25A5, SLC25A6, SLC26A4, SLC2A3, SLC34A2, SLC39A7, SLC44A2, SLC44A4, SLC4A1, SLC6A14, SLK, SLPI, SMARCA4, SMR3A, SMR3B, SMS, SNCG, SND1, SNF8, SNRNP200, SNRPB, SNRPD1, SNRPD3, SNRPE, SNX1, SNX18, SNX2, SNX24, SNX3, SNX5, SNX6, SNX9, SOD1, SOD3, SORD, SPARCL1, SPCS2, SPR, SPRR1A, SPRR1B, SPRR2A, SPRR2D, SPRR2E, SPRR3, SPTAN1, SPTBN1, SPTBN2, SQSTM1, SRI, SRP14, SRR, SRSF2, SRSF3, SSB, SSBP1, SSH3, SSR1, SSR4, ST13, ST3GAL4, STARD10, STARD5, STAT1, STAT2, STAT3, STEAP4, STIP1, STK24, STK3, STK39, STK4, STMN1, STOM, STOML2, STRAP, STUB1, STX3, STX7, STXBP2, STXBP5, SUB1, SUCLG1, SUGT1, SULT1A1, SULT2B1, SUMO2, SUN2, SURF4, SWAP70, SYAP1, SYK, SYNCRIP, SYNGR2, SYPL1, TACC2, TACSTD2, TAGLN2, TALDO1, TAOK3, TAPBP, TARS1, TAX1BP3, TBC1D10B, TBC1D9B, TBCA, TBCB, TCEAL3, TCN1, TCP1, TES, TF, TFF1, TFG, TGFBI, TGM1, TGM2, TGM3, TIMM9, TIMP1, TJP1, TJP2, TJP3, TKT, TLN1, TLN2, TM4SF1, TM9SF2, TM9SF3, TMED10, TMED2, TMED9, TMEM205, TMEM33, TMOD3, TMPO, TMPRSS11B, TMPRSS11D, TMSB10, TMSB4X, TMT1A, TNFAIP2, TNFAIP8, TNFRSF10C, TNFSF13, TNIP2, TNPO3, TOLLIP, TOM1, TOM1L2, TOR1AIP1, TP53I3, TPD52, TPD52L1, TPD52L2, TPI1, TPK1, TPM2, TPM3, TPM4, TPMT, TPP1, TPP2, TPPP, TPPP3, TPR, TPRKB, TPT1, TRADD, TRAFD1, TRAPPC5, TRIM16, TRIM21, TRIM25, TRIM28, TRIM29, TRIP10, TRIP6, TRMT112, TSG101, TSN, TSNAX, TSPAN1, TSTD1, TTC38, TTLL12, TTR, TUBA1A, TUBA1C, TUBA4A, TUBB, TUBB2A, TUBB4A, TUBB4B, TUFM, TWF1, TWF2, TXN, TXNDC17, TXNDC5, TXNL1, TXNRD1, U2AF2, UAP1, UBA1, UBA2, UBA3, UBA5, UBA52, UBA6, UBA7, UBE2D3, UBE2H, UBE2I, UBE2K, UBE2L3, UBE2L6, UBE2N, UBE2V2, UBQLN1, UBQLN4, UBR3, UBR4, UBXN1, UCHL3, UFC1, UFL1, UFM1, UGDH, UGGT1, UGP2, UMPS, UNC45A, UPF1, UPK1B, UQCR10, UQCRC1, UQCRC2, UQCRH, URM1, UROD, USO1, USP14, USP15, USP39, USP47, USP5, VAMP3, VAMP8, VAPA, VASP, VAT1, VAV1, VBP1, VCL, VCP, VDAC1, VDAC2, VDAC3, VIM, VNN1, VNN2, VPS13C, VPS25, VPS26A, VPS28, VPS29, VPS35, VPS35L, VPS37B, VPS4A, VPS4B, VPS52, VTA1, VTN, VWA5A, WARS1, WASF2, WBP2, WDR1, WDR37, WFDC12, WFDC2, WNK2, XDH, XPNPEP1, XPO1, XPO7, XPOT, XRCC5, XRCC6, YARS1, YBX1, YWHAB, YWHAE, YWHAG, YWHAH, YWHAQ, YWHAZ, ZG16B, ZNF185, ZYX

Column: pr0c00320_si_002.xlsx-Table_S4-Unnamed_9
Genes (166): A2M, AAMP, AASDHPPT, ABCF1, ACADM, ACADS, ACSL1, ADH1B, ADIPOQ, AFM, AK2, ALB, ALCAM, AMBP, ANXA9, APOA1, APOA2, APOA4, APOB, APOC1, APOC2, APOC3, APOH, APOL2, ARMC6, ASPH, ATP5F1C, ATP6V1F, AZU1, BCL2L13, BPGM, BST1, C1QC, C1R, C1S, C4BPA, C8A, C8G, C9, CA1, CA2, CD74, CETP, CHI3L1, CHI3L2, CHIT1, CLEC3B, CNN3, CPN2, CPT2, CSN2, CST1, CST2, CYBB, DNAJB1, DNAJC5, DYSF, ECM1, ECPAS, EGFR, ELANE, EVL, F2, F5, FBLN1, FCGR3A, FCN3, FUBP1, GGH, GIT2, GNAI2, GSTM4, H1-10, HADHA, HBB, HEXA, HLA-A, HLA-B, HLA-C, HLA-DQA2, HRG, IFI30, IFIH1, IFIT3, IGFALS, ITIH1, ITIH2, ITIH4, JMJD7, KLKB1, KNG1, KRT15, KRT23, LALBA, LARS1, LCP2, MACROH2A2, MAPK9, MCU, MMP8, MOCS3, MPO, MYH11, MYO18A, MYO6, MZB1, NCF2, NDRG2, NIPSNAP3A, NRBP1, NSFL1C, OLFM4, ORM2, PIGU, PLG, PMM2, POF1B, PON1, POSTN, PPIC, PRG2, PROS1, PSAT1, PTGES, PTGR2, PTX3, QNG1, RAD23A, RARS1, RBP4, RETN, RNASE3, RNPEP, RPL21, RPS15A, RPS28, RTN4, RUVBL2, S100A12, S100A7, SAA1, SAA4, SBSN, SEPTIN8, SERPINA1, SERPINA3, SERPINA6, SERPINC1, SERPINF1, SERPINF2, SERPING1, SKIC3, SLC4A1, SND1, SSBP1, SWAP70, TACC2, TF, TOR1AIP1, TPD52L2, TRAPPC5, TTR, UFL1, VDAC2, WDR37, XPO7

Column: pr0c00320_si_002.xlsx-Table_S5-Unnamed_10
Genes (149): ABCD3, ABHD11, ACADM, ACADS, ACSL1, AGR2, AHCYL2, AK2, ALDH3A1, ALDH9A1, ALOX5AP, ANXA9, AP1M1, AP2A2, APOF, APOL2, ATL3, ATP2A1, ATP6V0D1, BASP1, BCL2L13, BPGM, CAMP, CCDC88B, CD74, CD81, CERT1, CETP, CHCHD2, CHCHD3, CHMP1A, CORO1C, CRABP2, CSN2, CTNNB1, CTSG, CYBB, DAD1, DDX5, DENR, DKK4, DYNC1LI1, EGFR, EPS15L1, EVL, FCGBP, FCN1, FCN2, FUBP1, GAK, GALNT3, GBP5, GIPC1, GNAI2, GNAS, GSTM2, GSTM4, H1-2, HLA-A, HLA-DQA2, HMGB1, HSD17B10, HSPD1, ICAM3, IDO1, IFIH1, IFIT3, IVL, KRT16, KRT23, KRT3, KRT31, KRT6B, KRT76, LALBA, LARS1, LBP, LCP2, LGALS1, LMNB1, LRRFIP1, MACROH2A2, MAP2K3, MAPK9, MARCKSL1, MCU, MOCS3, MSLN, MYH11, NBEAL2, NDRG1, NDUFS5, NHLRC2, NIPSNAP3A, NPM1, NRBP1, NUMA1, OSTC, PGRMC2, PLCB3, PLTP, POF1B, PPIC, PPP3R1, PRKAG1, PRPF8, PRXL2B, PSME3, PTGES, PTGR2, PTX3, QNG1, RAB11FIP1, RANBP1, RILP, RNF213, RNPEP, RPL19, S100A6, SDR9C7, SEC24C, SEMA3G, SF3B1, SIL1, SLC25A1, SLC2A3, SLC34A2, SMR3A, SNCG, SNRNP200, SNRPD1, SPCS2, SRSF2, TBC1D10B, TCEAL3, TGFBI, TMED2, TMPO, TNFRSF10C, TOR1AIP1, TUFM, U2AF2, UAP1, UBA5, UNC45A, VAPA, VAV1, VDAC2, VDAC3

Column: pr0c00320_si_002.xlsx-Table_S6-Unnamed_8
Genes (184): AAMP, AASDHPPT, ABCD3, ABCF1, AFM, AHCYL2, ALOX5, ALOX5AP, AMBP, AP1M1, AP3D1, APOA4, APOC2, APOC3, APOF, ARMC6, ASPH, ATL3, ATP2A1, ATP6V0D1, AZU1, BPI, BST1, C1R, C6, C8A, C8G, C9, CA2, CAMP, CAT, CCDC88B, CD81, CERT1, CETP, CHCHD2, CHCHD3, CHMP1A, CLEC3B, CNN3, COPZ1, CORO1C, CPN2, CPT2, CSDE1, CST1, CST4, CST5, CTNNB1, CTSG, CXCL17, CYBB, DAD1, DDX5, DENR, DNAJB1, DNAJC5, DYNC1LI1, DYSF, ECPAS, ELANE, EPS15L1, F12, F2, F5, FCGR3A, FCN1, FCN2, FCN3, GALNT3, GBP5, GIPC1, GNAS, GPD1L, GSTM2, GSTM4, H1-10, HDLBP, HLA-A, HLA-B, HLA-C, HLA-DQA2, HRG, HSD17B10, ICAM3, IDO1, IFI30, IGFALS, ITGAM, ITIH1, ITIH2, KRT16, KRT23, KRT3, KRT31, KRT6B, KRT76, KRT85, LALBA, LARS1, LGALS1, LGMN, LRRFIP1, LUM, MACROH2A2, MAP2K3, MARCKS, MARCKSL1, MMP8, MPO, MUC7, MYO18A, MZB1, NBEAL2, NCF2, NDRG2, NDUFS5, NHLRC2, NSFL1C, NUMA1, OLFM4, OSTC, PDCD5, PEBP4, PGRMC2, PIGU, PMM2, PON1, POSTN, PPP1R12A, PPP3R1, PRDX4, PRPF8, PSME3, PTGES, RAD23A, RBP4, RETN, RILP, RPL19, RPL21, RPS15A, RTN4, RUVBL2, S100A12, SAA4, SCIN, SDCBP2, SDR9C7, SEC24C, SEPTIN8, SERPINA1, SERPINA3, SERPINA6, SERPINF1, SERPINF2, SERPING1, SF3B1, SHBG, SKIC3, SLC25A1, SLC44A4, SLC4A1, SNCG, SND1, SNRPD1, SPCS2, SSBP1, STRAP, SWAP70, TACC2, TBC1D10B, TMED2, TNFRSF10C, TNFSF13, TTR, U2AF2, UFL1, UQCRC2, VAPA, VDAC2, VDAC3, VPS52, WDR37

Column: pr0c00320_si_002.xlsx-Table_S6-Unnamed_131
Genes (194): AAMP, AASDHPPT, ABCD3, ABCF1, AFDN, AFM, AHCYL2, ALOX5, ALOX5AP, AMBP, AP1M1, AP3D1, APOA4, APOC2, APOC3, APOF, ARMC6, ASPH, ATL3, ATP2A1, ATP6V0D1, AZU1, BICDL2, BPI, BST1, C1R, C4B, C6, C8A, C8G, C9, CA2, CAMP, CAT, CCDC88B, CD81, CERT1, CETP, CHCHD2, CHCHD3, CHMP1A, CLEC3B, CNN3, COPZ1, CORO1C, CPN2, CPT2, CRACR2A, CSDE1, CST1, CST4, CST5, CTNNB1, CTSG, CXCL17, CYBB, DAD1, DDX5, DEFA1, DENR, DNAJB1, DNAJC5, DYNC1LI1, DYSF, ECPAS, ELANE, EPS15L1, F12, F2, F5, FCGR3A, FCN1, FCN2, FCN3, GALNT3, GBP5, GIPC1, GNAS, GPD1L, GRIPAP1, GRK2, GSTM2, GSTM4, H1-10, HBA1, HDLBP, HLA-A, HLA-B, HLA-C, HLA-DQA2, HRG, HSD17B10, ICAM3, IDO1, IFI30, IGFALS, ITGAM, ITIH1, ITIH2, KRT16, KRT23, KRT3, KRT31, KRT6B, KRT76, KRT85, LALBA, LARS1, LGALS1, LGMN, LRRFIP1, LUM, MACROH2A2, MAP2K3, MARCKS, MARCKSL1, MMP8, MPO, MUC7, MYO18A, MZB1, NBEAL2, NCF2, NDRG2, NDUFS5, NHLRC2, NSFL1C, NUMA1, OLFM4, OPRPN, OSTC, PDCD5, PEBP4, PGRMC2, PIGU, PMM2, PON1, POSTN, PPP1R12A, PPP3R1, PRDX4, PRH1, PRPF8, PSME3, PTGES, RAD23A, RBP4, RETN, RILP, RPL19, RPL21, RPS15A, RTN4, RUVBL2, S100A12, SAA4, SCIN, SDCBP2, SDR9C7, SEC24C, SEPTIN8, SERPINA1, SERPINA3, SERPINA6, SERPINF1, SERPINF2, SERPING1, SF3B1, SHBG, SKIC3, SLC25A1, SLC44A4, SLC4A1, SNCG, SND1, SNRPD1, SPCS2, SSBP1, STRAP, SWAP70, TACC2, TBC1D10B, TMED2, TNFRSF10C, TNFSF13, TTR, U2AF2, UFL1, UQCRC2, VAPA, VDAC2, VDAC3, VPS52, WDR37

Column: pr0c00320_si_002.xlsx-Table_S7-Unnamed_91; pr0c00320_si_002.xlsx-Table_S7-Unnamed_192
Genes (26): AHNAK, ALDH3A1, AZU1, BASP1, BID, CASP3, CLEC3B, CPNE1, DAG1, DEFA1, DMBT1, ELANE, EPS8L2, GSDMD, H1-3, IFIT3, ITGAM, KRT13, MDH1, MMP8, MPO, PRTN3, RBP4, RETN, RNASE3, S100A12
